Paper: PMC7131892 (part 9 of 222)
Gene lists read by software from the paper's tables and supplementary files (Rummagene). Names were converted to human gene symbols, whatever the organism studied; row order is not kept.

Column: NIHMS1554664-supplement-Sup_DataSet_5.xlsx-GO_ASD-Unnamed_32
Caption: top of the list by performing an incremental enrichment analysis (Methods, see Supplementary Data 4–**5**)  Supplementary Data 5 Gene ontologies of brain disorder risk genes based on cMAGMA
Genes (134): ABCG5, ACOT7, ACTA1, ADAM9, ADRA1A, AGAP2, AGO2, AIPL1, ALX4, ANXA2, APOA1, APOA4, APOBEC1, ARFIP2, ARHGAP32, ARPC4, ATP13A1, BCL10, BEST3, BMP4, BUB1B, C9orf72, CACNA2D1, CALHM1, CCL28, CDC14A, CDC5L, CHID1, CLK2, CLTC, CNOT4, CORO1B, CTSL, CTSZ, CYLD, DDX18, DEFB118, DLG2, DNAJA1, DNM1L, DRD4, ECT2, EIF1B, EIF4B, ELAVL1, ENPP7, ESRRB, FBP1, FBXW8, FGF1, FGF3, FXR2, GALNT2, GLYR1, GOPC, GOSR2, GPR183, GRHL2, HNRNPM, HTR3C, HTRA4, ITGA2, ITIH3, KLF1, KLHL35, LIMS1, LRRC4, LSM6, LYG1, MPC1, MTHFD1, MTMR4, MTRR, MYL1, NCF1, NCKAP1L, NCKIPSD, NRCAM, NSUN6, NTRK1, P2RY2, P4HTM, PARP1, PDCD6, PDE12, PFKFB4, PIK3CB, PKP2, POLB, POLD4, PPIE, PPL, PROX1, PTEN, PTN, RAB10, RAB3GAP1, RAC1, RAD51C, RARG, RIPK3, ROCK1, RPS5, RPS6KA2, RPTOR, RSPO3, SCAP, SCN1A, SENP1, SFRP1, SH3BP1, SLC12A4, SLC1A2, SMAD3, SMAD5, SNCA, SNX5, SOD1, SOX4, SPOUT1, SPTBN4, SYT2, TAMALIN, TCIRG1, TERF2IP, TESK2, TGM6, TICAM1, TMEM144, TNFRSF21, UBAP2L, VPS11, VPS53, WIPF1

Column: NIHMS1554664-supplement-Sup_DataSet_5.xlsx-GO_ASD-Unnamed_33
Caption: top of the list by performing an incremental enrichment analysis (Methods, see Supplementary Data 4–**5**)  Supplementary Data 5 Gene ontologies of brain disorder risk genes based on cMAGMA
Genes (130): AAK1, AAR2, ABCG8, ABHD17B, ADM, AKT1S1, ALOX12, ANAPC4, ANXA1, AP2A2, APOC3, ARHGAP12, ARPC1A, ATF5, ATP1B2, ATP6V0A4, AXIN2, BAX, BHMT, CAMK2G, CASP8, CBX8, CCN5, CD28, CDK5R1, CHEK2, CHRNA10, CREB3L3, CTSB, CXADR, DAG1, DDX24, DGCR8, DNASE2, DUSP3, DYNC1LI2, DYRK3, EGFLAM, EGR3, EIF4G1, EPHA8, ESRRB, FCGR2A, FEZ1, FOSL1, FOXC1, FOXJ1, GABRG3, GPI, GPX1, HNRNPM, HTR2B, HTRA3, HTRA4, IFNA5, IFT52, INHA, ITGA6, JPH2, KCND3, KCNJ2, KEAP1, KIF16B, KLHL1, KRT1, LMO4, LYZL2, MAD2L1, MAPKAPK5, MAVS, METTL2B, MPPE1, MYO3B, MYOG, NDUFS2, NEDD4, NPC2, NQO2, OGFOD3, OPRM1, ORC1, PCGF6, PDGFRB, PDYN, PER1, PFKP, PGP, PIK3R4, PIN1, PLAGL2, PLEK, PLS1, POLE, POLR2E, PPP1R3C, PRKAR2A, RAB10, RASSF1, REG3G, RHOD, RMDN2, ROCK2, ROS1, RPL36, RTP5, RTRAF, SAG, SCD, SDC1, SDC2, SEC24B, SH2B2, SLC12A5, SLC45A2, SLC8A1, SNCA, SPAG4, SPOCK1, SRSF9, STARD5, SYT10, THY1, TLR9, TMOD4, TRIOBP, TRIP13, USP40, VPS54, WBP11, ZNHIT6

Column: NIHMS1554664-supplement-Sup_DataSet_5.xlsx-GO_ASD-Unnamed_34
Caption: top of the list by performing an incremental enrichment analysis (Methods, see Supplementary Data 4–**5**)  Supplementary Data 5 Gene ontologies of brain disorder risk genes based on cMAGMA
Genes (132): ABL1, ABR, ABTB1, ADGRL3, ADO, AKAP6, AQP7, ARAP3, ARB2A, ARID4B, ARPC4-TTLL3, ATXN7L3, AZU1, BAX, BCL2L11, BLM, C9orf72, CACNA1C, CBX4, CCL21, CD244, CD86, CDK14, CNN2, COL7A1, CTSV, CTSZ, CTTN, DES, DHX30, DHX32, DLG4, DOCK2, DPP6, DYSF, EEF1B2, EFNA5, EP400, EPHX2, EVPL, F2, FGF12, FHOD3, FOXP2, GDPD1, GNB5, GNMT, GOT2, GRIN2A, GUCY1B1, GUCY2D, HAAO, IFNA16, INSR, IRAK3, JAK3, KCNJ11, KIF3B, KLHL12, KLHL40, LIN28A, LMOD3, LPCAT3, LYZL4, MAPK1, MRPS35, MUL1, MYO10, NCMAP, NDE1, NDST2, NEURL1, NPAS2, NPHP1, NTF4, P2RX7, PCID2, PFN2, PKD2, PKM, PLEKHA2, POLG2, POR, PPEF2, PPP1R13B, PRDM1, PRICKLE1, PRKACA, PRKAR1A, PRKD1, PRKN, PSEN1, PTPMT1, PTPRH, PTTG1, PTTG2, PXN, QNG1, RAD23A, RALB, RASA4B, RBBP4, RFTN1, RNF207, RTP2, SEC61B, SF3A1, SF3B2, SHISA7, SNAI1, SNCAIP, SOCS3, SORBS3, ST14, STAG1, STARD6, STK4, STXBP3, SYT8, TECR, TF, TGFB1, THOP1, THY1, TLR9, TRPM4, TSC1, TXK, VPS26B, WIPI2, WNK4, ZNRF3

Column: NIHMS1554664-supplement-Sup_DataSet_5.xlsx-GO_ASD-Unnamed_35
Caption: top of the list by performing an incremental enrichment analysis (Methods, see Supplementary Data 4–**5**)  Supplementary Data 5 Gene ontologies of brain disorder risk genes based on cMAGMA
Genes (127): ABCA2, AFF4, AGTR1, APOF, AQP3, ARSA, ASIC2, ASTN1, ATG7, ATP13A2, AURKA, AVIL, AZIN1, BEST3, BMP7, CASS4, CCNB2, CDC45, CDKN2A, CHRM3, CHST14, CLASP1, COL3A1, COX6C, CTDP1, CYP2D6, DHX32, DMRT3, DNM3, DOC2A, EIF2B4, EIF4E, EMX1, ERBB2, ETFBKMT, ETV2, FABP3, FGF2, FGF23, FGF4, FLNC, GNE, GSK3B, H3C13, HDAC4, HDLBP, HES5, HPSE2, HTR3E, HTRA2, IFIT1, IGF2R, ITGB2, IVD, KCNB1, KCTD13, KIF18A, KIF23, KLHL21, LATS1, LIN28A, LMOD1, MACIR, MAGEL2, MALT1, MAP2K4, MAPK1, MRPS24, MTF2, MYL3, MYO1A, NECAB2, NHERF2, NKD1, NR1D1, NR2F2, P2RX2, PDE6A, PDIA2, PEBP1, PFKFB2, PIK3R1, PIP4K2C, PLCD3, POLH, POLR2F, PPARA, PRKCA, PRMT7, PSMC5, PTEN, PTN, PTPN1, PTPN5, PTPRC, RAD21, RASAL3, RPL30, RPL6, RPUSD4, RYBP, SCN5A, SCT, SDF2L1, SGIP1, SH3GLB1, SLC9A1, SNRPD3, SPO11, SPTB, SRC, SUMO1, SYTL1, TAS2R50, TFAP4, TFG, TIAM1, TMEM87B, TRPM4, TUBA1B, UNK, VAMP8, VIPAS39, VWF, XRN1, YBX3, ZBTB1

Column: NIHMS1554664-supplement-Sup_DataSet_5.xlsx-GO_ASD-Unnamed_36
Caption: top of the list by performing an incremental enrichment analysis (Methods, see Supplementary Data 4–**5**)  Supplementary Data 5 Gene ontologies of brain disorder risk genes based on cMAGMA
Genes (120): ABCC3, AKT2, ANO1, AP3B2, APOA1, AQP2, ARHGAP32, ASAP3, ATG4B, ATP1B2, ATP2B4, BAP1, BFSP1, BRAF, BTAF1, CACNG6, CCNK, CCR2, CD80, CDC14B, CDK6, CHRNB2, CLTC, CNOT3, COL11A1, CORIN, DUSP16, DYRK2, ENPP1, ESS2, ETFDH, EZH2, FBXO32, FMO5, FZD5, GABRA5, GLB1L, GNG12, GPS2, H1-0, HMG20B, HPDL, HPSE, HPSE2, ID2, IFNK, IL2RB, IREB2, ITGA4, ITGA6, ITGB3, JAML, KIF11, KIT, KLHDC8A, KNSTRN, LGMN, LMOD3, MAP2K7, MAP4K4, MIB1, MOV10L1, MS4A2, MST1, MTOR, MTRF1, MYCN, MYH10, MYH6, NBAS, NCAPG2, NCBP2, NDUFB4, NECTIN1, NF1, NRG1, PDCD7, PDE6B, PGLYRP3, PIK3R4, PKN2, PLCD1, PLCG1, PLK1, PPIA, PPM1M, PRKCD, PRKCZ, PSMC5, PTPRN2, RAC1, RALY, RBFOX2, RHOBTB3, RPLP0, RTEL1, S100A10, SCEL, SELL, SH2B3, SHANK3, SIRT1, SLC7A7, SLF2, SMG6, SOD1, SOX10, SPAG5, SPRR1B, SRPK2, SYT2, TIAL1, TPM4, TRUB1, UIMC1, VAMP8, WAPL, WDR1, XBP1, ZNF830

Column: NIHMS1554664-supplement-Sup_DataSet_5.xlsx-GO_ASD-Unnamed_37
Caption: top of the list by performing an incremental enrichment analysis (Methods, see Supplementary Data 4–**5**)  Supplementary Data 5 Gene ontologies of brain disorder risk genes based on cMAGMA
Genes (116): ABI2, ABL1, ADARB1, ADD2, AGRN, AIRE, AP2A1, ARPP19, ARRB2, ATM, AURKA, BMI1, BRAF, CAMSAP3, CAPRIN2, CD40, CENPE, CHRND, COBL, DAPK3, DCD, DDX17, DENND1A, DHX9, DOCK10, DRD2, DUSP12, EGLN2, EIF2S1, EIF4G1, EPHA4, EPHA7, ERBB3, FCGR1A, FECH, FGF9, FGFR1, FZD2, G6PC1, GABARAP, GABRD, GCH1, GEMIN2, GLRX, GNAT2, GPC5, H3C14, HOXA5, HRC, INS, INTS13, ITPKB, KBTBD6, LMOD2, MBNL1, MCAT, MLH1, MOS, MYC, NAPB, NCAPD3, NDC1, NEFM, NPC2, NR1D1, OSBPL10, OTOGL, OTUB2, PABPC1, PARVA, PCBP4, PEMT, PIK3CA, PODXL, PRG3, PRSS55, PTPN6, PUM1, PXN, RAB3GAP1, RGS9, ROGDI, RPL5, RPS6KA5, SCN3B, SENP2, SH3GLB1, SLC34A1, SLC37A4, SLC50A1, SLMAP, SNAP23, SNU13, SOD1, SPRR1A, SPTBN4, SREBF1, STMN3, TAL1, TAS2R13, TBC1D10B, TCIRG1, TNNI1, TOMM22, TRAPPC8, TRMT61A, TRPV1, TSC2, TSFM, VAV2, VCAM1, WNT8A, WRN, YEATS4, ZC3H15, ZC3HC1

Column: NIHMS1554664-supplement-Sup_DataSet_5.xlsx-GO_ASD-Unnamed_38
Caption: top of the list by performing an incremental enrichment analysis (Methods, see Supplementary Data 4–**5**)  Supplementary Data 5 Gene ontologies of brain disorder risk genes based on cMAGMA
Genes (113): ACADVL, ADGRB1, ADTRP, AGO2, ANXA1, ARHGEF19, ARIH1, ASXL1, ATP5F1B, ATP5IF1, AVP, CACNB3, CAPZB, CDYL, CHRNA4, CHRNB2, CHRNG, CLTA, CNOT7, CYB5R3, CYTH2, DOCK1, DRD3, DUS2, EDEM2, EGF, EGR2, EPB41L4B, EPN1, EREG, ESPL1, EXT1, FADD, FAIM2, FCGR2B, FGF20, FSCN1, FZD3, GADD45B, GATA3, GBX1, GLB1L3, GNAI3, GNAT3, GPX2, H3C15, HAND2, HEY1, IL10, KLHL12, LARGE2, LARP1, LCE1D, LDLR, LRP1, MAP3K1, MAPK3, MAPK8IP3, MAS1, MCM5, MKLN1, MMACHC, MMP9, MYL1, NAA35, NFYC, NMT1, NOS3, NUP62, ORC6, PARK7, PGLYRP4, PHLPP1, PRKCD, RAC2, RNGTT, RPL31, RYR2, RYR3, SEC24B, SELENOS, SIRT2, SLC23A1, SLC6A4, SLC9A1, SLK, SNCA, SPAG6, SPPL2C, SRPK1, SRSF4, STX1B, SYNJ1, SYNPO2, TGS1, TIRAP, TMOD3, TNKS, TRIM46, TTYH3, TUBA4A, TUT4, UBE2O, USP48, UVRAG, VPS8, WASL, WDTC1, WNT5A, XIRP1, YBX3, ZC3H8, ZMAT5

Column: NIHMS1554664-supplement-Sup_DataSet_5.xlsx-GO_ASD-Unnamed_39
Caption: top of the list by performing an incremental enrichment analysis (Methods, see Supplementary Data 4–**5**)  Supplementary Data 5 Gene ontologies of brain disorder risk genes based on cMAGMA
Genes (110): AKAP13, APOE, ARRB1, ATG13, ATP6V0E1, BET1L, BTBD3, CADPS, CASP8, CD276, CDC5L, CDK5RAP2, CDKN2A, CDX2, CELA1, CELSR2, CHRNB4, CITED2, CLCA2, COBL, COX5A, CTNNA2, CX3CR1, DAB2, DCP2, DERL2, DHX9, DICER1, DLG1, DYSF, EIF2S2, EIF4G1, ENGASE, ENO1, EPHA1, EPHA6, ESR1, FKBP6, FXN, GEN1, GLRX3, GPC6, GRIN3A, HIP1, HMGN1, HOXB6, IFNA21, ING1, JUP, KCNC2, KCNJ1, KIF2B, KIT, KL, KLHL26, KNG1, KRT2, LMOD2, MAP2, MSI1, MYO10, NAPEPLD, PARP1, PCDH17, PDXP, PER2, PHC3, PHF5A, PIK3IP1, PKN2, PLAGL2, PLCL2, POLR2C, POP5, PPP1R9B, PRKAA1, PRKN, PSME1, PTK6, PTP4A1, RAB2B, RBM25, RBPMS, S100A12, SCAF11, SCN2A, SDHA, SDS, SEMA4F, SFRP1, SIRT1, SLC60A2, SMAD3, SMURF1, SNAP23, SNX9, SORBS1, SPAG4, SPTBN2, SSH1, STOML2, SYT1, TAS2R40, TIMM13, TRIB3, TSPO, UBE4B, USP7, VPS11, VPS35

Column: NIHMS1554664-supplement-Sup_DataSet_5.xlsx-GO_ASD-Unnamed_40
Caption: top of the list by performing an incremental enrichment analysis (Methods, see Supplementary Data 4–**5**)  Supplementary Data 5 Gene ontologies of brain disorder risk genes based on cMAGMA
Genes (111): ABCC5, ABCG5, ACAT1, AGO3, AKAP13, ALB, ANXA1, ARHGAP26, ATG9B, ATP2A2, ATP6V1E1, BMP7, CAPZA3, CBX2, CDC45, CDK13, CHD1, CHD8, CHRND, CHST6, CIB2, CLTC, COG1, COL1A1, CYP1A2, DCAF1, DHX9, DSP, DTX1, DVL3, EPHA4, ESRP2, EXOSC8, EYA4, G6PC1, GAL, GRIN2B, GSR, GUCA1C, HAAO, HIP1R, HSP90AA1, IFNA21, INPP5K, KCNMA1, KCTD5, KIF23, LALBA, LARP4, LCMT1, LCMT2, LDLR, LHCGR, LMOD2, MAP1A, MEF2A, MICAL1, MICALL1, MIEF1, MLYCD, MMP1, MRPS34, MS4A1, MTMR2, MYH7B, NAPB, NDNF, NOD2, NUP62, P2RY11, PCDH17, PDGFRA, PFKP, PICK1, PRKAR2A, PRKG2, PRKN, PRRT2, PSME1, PTAFR, PTGS2, RASSF2, SEPTIN4, SF3A1, SFRP2, SHH, SLC22A12, SLC2A14, SMARCA2, SNCA, SNRPF, SNW1, SNX9, SORBS1, SOX6, SPA17, SPAG5, SPINT1, STX1A, SYNPO, TAS2R46, TGFB1, TSC1, TUBGCP6, UQCR10, WAC, WASF2, WHAMM, XPNPEP3, YBX1, ZEB1

Column: NIHMS1554664-supplement-Sup_DataSet_5.xlsx-GO_ASD-Unnamed_41
Caption: top of the list by performing an incremental enrichment analysis (Methods, see Supplementary Data 4–**5**)  Supplementary Data 5 Gene ontologies of brain disorder risk genes based on cMAGMA
Genes (107): ABCB6, ABHD17C, ACVR1B, ADAM8, ALDH7A1, ANGPTL3, AP1B1, APOE, AREG, ARHGEF7, ASIC3, ATG9A, BAG4, BCS1L, BEST4, CACNA1A, CAMSAP3, CDC20, CDC6, CHRNB2, CLPTM1, CLSPN, COXFA4L2, CPLX1, DAG1, DENR, DERL3, DNM1, DPP4, EGF, EGLN1, ELOF1, ELP5, EPM2A, EPS8L1, ESS2, ETNK2, EXOSC7, FCER1G, FZD5, GGCX, GINS1, GNG12, GRM5, HEXD, HIP1R, HOXA1, IL5RA, IL6ST, IRS1, KBTBD2, KCNAB1, KCNE3, KIF11, KIF22, KLB, KRT17, LRP6, LRWD1, LYG2, MAPK6, MICAL1, MTCL2, MYADM, NR4A3, NUDT16, OSBPL1A, PDGFD, PF4, PFN1, PHETA1, PICALM, PIK3R1, PKM, PNN, PNPT1, PPP3CA, PRKAA2, PRKAG2, PSD2, PTK6, PTPN4, PTTG2, RAG1, ROPN1, RSPO3, SAMM50, SCN2A, SELENOS, SFRP1, SH3BP1, SLC11A2, SLC60A1, SPINT2, SPRR4, SUZ12, SYNPO2, TARDBP, TAS2R39, TIE1, TNFRSF13C, TOMM22, TRPC3, TUT7, UNC13A, VPS39, YBX1

Column: NIHMS1554664-supplement-Sup_DataSet_5.xlsx-GO_ASD-Unnamed_42
Caption: top of the list by performing an incremental enrichment analysis (Methods, see Supplementary Data 4–**5**)  Supplementary Data 5 Gene ontologies of brain disorder risk genes based on cMAGMA
Genes (104): ABI1, ACMSD, ACTN2, ADAM17, ADH5, AKTIP, ALK, APOC1, ARF1, ARFIP2, ASPM, ATCAY, BRAF, CACNG8, CAMKMT, CAMP, CAPZA2, CDC42, CDC7, CDK5RAP1, CDYL2, CHRNB2, CHSY3, COBL, CORO1B, CSRNP1, CTNNB1, DAB2, DAG1, DCTN1, DHX29, DHX35, DNAJB1, DNM2, DUSP22, EFL1, EIF3G, EIF4E2, ENC1, EPB41L4A, ESRP1, EXOC4, FCER2, FGF5, FGFR2, GBA1, HNRNPK, HOXB8, IDH1, IFNA5, KIF20B, LCE3A, LMAN1, MANEA, MAPK14, MAST2, MESD, MLH1, MMP17, NAA30, NCS1, NPHS1, P2RY12, PACSIN2, PARD3, PCGF5, PCYOX1, PDPR, PMAIP1, PPARGC1A, PPM1N, PPP1R1A, PROC, PRPF6, PSMD5, PTGDS, PTGER4, PYGO2, RAB15, RBPJ, RDX, RPL3, SCN5A, SHC1, SLC25A40, SLC26A1, SLC26A6, SLC2A4, SLC37A4, SLC8A3, SMU1, SNU13, STUB1, SYT12, TARBP2, TAS2R43, TBC1D5, TCOF1, TRIOBP, TRPV4, TSEN34, TYRO3, VRK1, XBP1

Column: NIHMS1554664-supplement-Sup_DataSet_5.xlsx-GO_ASD-Unnamed_43
Caption: top of the list by performing an incremental enrichment analysis (Methods, see Supplementary Data 4–**5**)  Supplementary Data 5 Gene ontologies of brain disorder risk genes based on cMAGMA
Genes (101): ABCG5, ABCG8, ABI2, ABL1, ABRA, ADGRL1, AGBL5, AKT1, AP3B1, AQP5, ARHGEF4, ARPC1B, ATP2B1, ATP5PB, AXIN1, BAX, BUD23, CAMK4, CBX6, CD36, CD79A, CDC34, CENPE, CHD7, CLSTN3, CNTNAP2, CRIPT, CRNKL1, CRYAB, CTLA4, CYB5B, DNAJC6, EEFSEC, ERLIN1, EXOSC9, F2RL1, FADD, FGF2, FGFR2, FZD7, GHSR, GLMN, GLRA3, GNAQ, GPR35, GPR37, GYS2, HPSE2, IFNA16, ING5, ITGA4, JPH2, LCE3E, LHX2, MAP2, MAP2K1, MARCHF1, MCRIP2, MIEF1, MTOR, MYH9, NBN, NCOR1, PDCD6, PDPK1, PID1, PIGR, PIK3CD, PLEK, POLR2F, POLR2I, PPP3CA, PSMD8, PSME4, PTK2, RAC1, RBX1, RGR, RHAG, RPL11, RYK, SBF1, SDSL, SHISA9, SLC2A7, SLC37A4, SMAD7, SNCG, TACR2, TAS2R20, TGFB1, TIMM21, TP53RK, TRAPPC9, TWF2, TXNL4B, UNG, WASF2, YES1, ZFAT, ZFYVE21

Column: NIHMS1554664-supplement-Sup_DataSet_5.xlsx-GO_ASD-Unnamed_44
Caption: top of the list by performing an incremental enrichment analysis (Methods, see Supplementary Data 4–**5**)  Supplementary Data 5 Gene ontologies of brain disorder risk genes based on cMAGMA
Genes (98): ACER2, ADGRB2, ADGRF5, ADORA1, AGO2, AGT, AKT1, ALDOB, ALOX12, AMER2, ARHGAP35, ARNT, ARRB2, ATP6V0B, AURKA, AZU1, BMF, C2CD5, CACNA1A, CAV3, CCND1, CD33, CDA, CDC37, CLP1, COL6A2, CSK, CUL4A, DBH, DDX17, DEFA5, DHX35, DIS3L2, DNAJC3, DOC2A, DUSP1, DVL1, EDN1, EGF, EIF5A, EPN2, EVI5, FERMT1, FPR2, FSTL3, GABRA6, HOOK3, HP, IFNK, ING2, JOSD1, JUNB, KCTD13, KIF23, KIF2B, KIF3C, LCE5A, MAP2K1, MCM4, MTTP, MYO1D, MYO1E, NEGR1, NFE2L2, NMT2, NRP1, NT5C2, PAWR, PCGF3, PDE4DIP, PNN, PPFIA3, PRKCD, PRKD2, PRKN, PSMC6, RALB, RANBP1, RBM4, SAMM50, SCN1A, SEC24D, SLC25A3, SLC2A10, SLC2A8, SLC5A7, SMAP1, SORD, SPRY2, SRI, TAB1, TAS2R30, TCF3, TIAM1, TRPM5, TUBGCP2, TXNL4A, ZFP36L2

Column: NIHMS1554664-supplement-Sup_DataSet_5.xlsx-GO_ASD-Unnamed_45
Caption: top of the list by performing an incremental enrichment analysis (Methods, see Supplementary Data 4–**5**)  Supplementary Data 5 Gene ontologies of brain disorder risk genes based on cMAGMA
Genes (97): AAK1, ABCD3, ACTG1, AGR2, APOA5, ASXL1, ATM, ATP6V1G1, BBS2, C1QTNF2, CACNG8, CCL19, CD320, CDKN1B, CEACAM5, CLNS1A, CLTC, CTNNA3, DACT1, DEFA4, DUSP4, EGFR, EIF4E2, ERCC2, FASTKD3, FBXW8, FCGR2B, FGF19, FGF21, FGF7, FOS, FUCA1, FZD1, FZD7, GABRB2, GATA3, GDAP1, GFAP, GHSR, GLRA3, GNAQ, GRAP2, GYS1, GZMB, HCK, HDAC2, HPR, INMT, KCNA2, KCNK5, KLHL38, LCE1E, MAPRE3, MARK2, MORC3, MTMR3, MTTP, NANOS3, NEDD9, NPC1, NUP133, PML, PSEN1, PSMC1, PUS1, PYGO1, RAB1A, RAB7A, RAC1, RAPGEF3, RFX2, RHOA, RPL11, RPL32, SAR1B, SCARB2, SCN5A, SELP, SEPTIN2, SHANK1, SIRT3, SIRT6, SNCA, SNCG, SNRNP70, SRF, STX19, STXBP3, SUSD2, SYTL1, TAB1, TAS2R31, TESK2, TIRAP, TSC2, VAPA, ZMAT5

Column: NIHMS1554664-supplement-Sup_DataSet_5.xlsx-GO_ASD-Unnamed_46
Caption: top of the list by performing an incremental enrichment analysis (Methods, see Supplementary Data 4–**5**)  Supplementary Data 5 Gene ontologies of brain disorder risk genes based on cMAGMA
Genes (95): ABCG2, ABCG8, ACTG1, AIRE, ANK2, APOA4, AQP7, BBS7, BNIP3L, BPTF, BTRC, C1QTNF2, CAPZA1, CCNE1, CD300A, CDKN3, CDS1, CLDN5, CLTC, COG7, CPEB2, CPOX, CSF2RB, CSK, CSNK2A2, DDX49, DEFA6, DERL1, EGF, EIF2D, FBXO7, FGF8, FOXA2, FOXE1, FSCN2, FZD5, GABRA6, GABRR1, GFI1, GIGYF2, GRB2, GRHL3, HNRNPR, IFNA5, ITGB1, JAG1, KBTBD11, KCNJ1, KIF2A, KIF5A, KRT10, LEP, LMOD3, LRP6, LYG2, MAP1LC3B, MAST2, MEF2C, NSUN3, NUCLEOLIN, OSCAR, PDGFRB, PIK3R5, PKP4, PPOX, PRKN, PSMC6, PSME2, PTH, PTPRB, PVR, PYCARD, RBFOX2, RDX, RPL7, SCN5A, SETX, SEZ6L2, SF3A2, SH3GL2, SIRT6, SLC26A3, SLC2A5, SLITRK3, SYT2, TAS2R38, TBX21, TEAD2, TFR2, TIMM9, TIPE3, TNRC6C, TRAK2, TUBG1, VEGFA

Column: NIHMS1554664-supplement-Sup_DataSet_5.xlsx-GO_ASD-Unnamed_47
Caption: top of the list by performing an incremental enrichment analysis (Methods, see Supplementary Data 4–**5**)  Supplementary Data 5 Gene ontologies of brain disorder risk genes based on cMAGMA
Genes (92): ABCD4, ACTN2, ADAM11, APOC3, AQP3, ATXN2, CASQ1, CBX2, CNR2, CNTN2, CSK, CSNK2A1, CTC1, CYTIP, DCLRE1C, DENR, DLD, DMPK, DOCK7, EIF4H, ENG, ERBB2, FBP1, FBXL22, FLRT3, FOXO1, GABRB2, GATA3, GLRA3, GSK3B, HOXD9, HSPA9, HYAL3, IFNA16, IL7R, ITGAV, ITPK1, KLHL28, LCE1A, LIN7B, MALL, MALT1, MBL2, MCM5, MPL, MRPL22, MYO6, NDST1, NEURL1, NF1, NME8, NPC1, NPPC, NRGN, OGG1, PARP1, PCID2, PFKM, PGM1, PICALM, PLCB1, POLR2D, PRKCD, PRKD1, PSMA3, PTPN12, RALB, RHO, RPL11, RPL7A, RPP25, RPS19, SEC13, SEC24B, SIRT2, SLA2, SLC26A7, SMAD3, SNW1, SOCS3, SRI, SRP54, SUFU, TBCK, TJP1, TRAPPC11, TRIP13, TRPC6, VILL, WNT4, WNT9B, YJU2

Column: NIHMS1554664-supplement-Sup_DataSet_5.xlsx-GO_ASD-Unnamed_48
Caption: top of the list by performing an incremental enrichment analysis (Methods, see Supplementary Data 4–**5**)  Supplementary Data 5 Gene ontologies of brain disorder risk genes based on cMAGMA
Genes (93): ABCC11, ACAD8, ACP1, ADD2, AMN, AMY1C, ANGPT2, ANO4, AREG, ARFRP1, BBC3, BCR, CACNA1A, CACNG4, CACTIN, CDC42, CEND1, CLTC, CNOT4, CXCL12, DAZAP1, DCDC2, DNM1L, DVL3, DYNC1I1, EDN1, EFL1, EIF2A, EP300, EPHB3, EXOC8, FGD4, FGF8, FLRT1, FZD5, GABRA6, GABRR1, GNA13, GPR183, GPRC5B, HIF1A, HOXD10, IFNK, KCTD2, LAMTOR1, LCE4A, MCRIP1, METAP1, METTL16, MPPE1, MUC7, MYH6, NCMAP, NDRG1, NRBP1, PFN1, PICALM, PIK3R2, PNN, PPM1A, PPP1R3A, PRKACB, PTGES3, PTH, PTK6, PTPRE, PYGO2, RAG2, RDX, RIGI, RNF13, RPS19, RPS3, RYR2, SERPINA12, SFRP1, SMAD5, SNCA, SRC, STXBP6, SYT3, TACR1, TCOF1, TRAF6, TSC1, TSEN54, TUBGCP4, USP14, VAV1, XPO1, ZFP36L1, ZFP36L2, ZP3

Column: NIHMS1554664-supplement-Sup_DataSet_5.xlsx-GO_ASD-Unnamed_49
Caption: top of the list by performing an incremental enrichment analysis (Methods, see Supplementary Data 4–**5**)  Supplementary Data 5 Gene ontologies of brain disorder risk genes based on cMAGMA
Genes (94): ACTR2, ADAR, AP2M1, ARF1, ASB10, ATCAY, ATP1B1, ATP7B, AZU1, BCL6, CD2AP, CDC25B, CDHR2, CEACAM1, CLASP2, CPLX3, CUBN, CYLD, CYTH2, DAZL, DBI, E2F1, EIF2D, EIF3H, FCER1G, GAB1, GABRA2, GABRB2, GCNT1, GNGT2, GRIK4, GSK3A, HCK, HHEX, IFNA6, IGFBP2, IHH, IL18, KAT2A, KBTBD3, KHDRBS3, KIF9, LCE2A, LCTL, LIN7B, LSM14A, LTA4H, MZB1, NPS, NRAP, NRP2, P2RX5, PHKG2, PIK3R4, PIP5K1A, PLCD1, POLE2, PPP2R1A, PPT1, PRKACA, PRKN, PRPF31, PRPF6, PSMC1, PTPRA, RANBP2, RAP1GAP, ROBO2, SCN1A, SCNN1G, SETX, SGF29, SHOC2, SIX1, SMAD3, SMAD7, SOST, SPTBN1, STK36, SYT2, SYT8, TBX1, TPD52, TPGS1, TPM1, TRAPPC12, TRIM14, TYW2, UPF2, VASH1, XPO1, YES1, ZFYVE26, ZFYVE9

Column: NIHMS1554664-supplement-Sup_DataSet_5.xlsx-GO_ASD-Unnamed_50
Caption: top of the list by performing an incremental enrichment analysis (Methods, see Supplementary Data 4–**5**)  Supplementary Data 5 Gene ontologies of brain disorder risk genes based on cMAGMA
Genes (91): ADCY10, AFF4, AGL, AGTR1, AP2M1, AQP2, ATP5F1E, AXIN2, BMPR1A, C1QTNF3, CABP4, CACNA1C, CCL2, CCN2, CDKN3, CEBPG, CHFR, CHMP2B, CHMP4B, CRNKL1, CYTH2, DDIT4, DDX50, DGKD, DOC2A, DUSP26, EIF2A, ENO1, EPHA2, EXOC8, F2, FBN1, FBXW7, FGF9, FOLR1, FRMD6, GRB2, GSK3A, IFNA8, KIF16B, KLHL25, LCE2C, LMOD2, LPIN2, LRRC4, LSAMP, MAPT, MBD3, MFHAS1, MSH2, MSI2, NDUFS2, NUS1, PAN3, PBX1, PDLIM1, PHKG2, PIK3R1, PPP1R1B, PRKAB1, PSAP, RAG2, RCSD1, RFTN2, RHEB, RNF125, RPS6KB1, RYR2, SELL, SHH, SLC26A2, SRC, SRPK2, STAC, STAT1, SUGP1, SUZ12, SYNPO2, SYTL1, TENM2, TSHZ3, TUT7, USP33, VANGL2, WIPI2, WNT7B, YEATS2, YIPF5, YRDC, YY1, ZMPSTE24

Column: NIHMS1554664-supplement-Sup_DataSet_5.xlsx-GO_ASD-Unnamed_51
Caption: top of the list by performing an incremental enrichment analysis (Methods, see Supplementary Data 4–**5**)  Supplementary Data 5 Gene ontologies of brain disorder risk genes based on cMAGMA
Genes (90): ABTB3, ACP5, ADRA2A, AKAP6, ANK2, APEX1, APOC2, ATF5, ATP8A1, BIRC5, BMP5, BSX, BUD31, CBL, CDK6, CLCF1, CLDN17, CLVS2, COL1A1, CSK, CTBP1, CTNND2, DHX35, DHX9, DNMT3A, DUSP5, EGFR, EIF2B5, FCER1A, FLT1, FMN1, FSCN1, FZD5, GABRR1, GJB5, GYG1, ID2, IMPACT, ITGA8, KCNJ11, KIF15, KLHL33, KLHL41, KLK8, LCE2D, LDLRAP1, MAD2L1, MAFB, MAN1A2, MMP14, MOV10L1, N4BP1, NCEH1, NDE1, NLE1, NOA1, OPRK1, P2RX1, PFN1, PGP, PIK3CA, PIP5K1A, PLS1, PREX1, PRF1, PRTN3, PSMA6, QKI, QTRT1, RAG1, RRH, S1PR1, SCNN1B, SIPA1L3, SLC45A3, SNAP47, SRPK1, SRSF12, SSH1, TAF7, TBL2, TNPO1, TOP2B, TOR1AIP1, TPM1, TRAPPC3L, TWNK, UNC79, VAT1, ZC3H12A

Column: NIHMS1554664-supplement-Sup_DataSet_5.xlsx-GO_ASD-Unnamed_52
Caption: top of the list by performing an incremental enrichment analysis (Methods, see Supplementary Data 4–**5**)  Supplementary Data 5 Gene ontologies of brain disorder risk genes based on cMAGMA
Genes (89): ABCC10, ACTA1, ACTG1, ADAR, ANO10, AP1G1, APOA2, APOE, ASTN2, AXIN1, B2M, CBL, CCL13, CDH2, CHL1, CLCN3, CPPED1, CPT1A, CSK, CTTN, DHX40, DIS3, DLG1, DNAJC28, DNM1, DPP4, DUSP1, ERBIN, ESRP2, FASTKD4, GAPT, GEM, GIPC1, GLI2, GTF2H2, HADHA, HNRNPR, HPGD, HSPB1, KCNJ1, KDM5A, KIF13B, KIT, KLHDC8B, L3MBTL1, LARP1, LCE3B, LLGL2, LPXN, LYN, MALRD1, MAP2, MLIP, MPDZ, MPL, MYO15A, NCF1, NEU4, NFKBIA, NPR1, NSUN6, NTRK2, PCCB, PDE6G, PHKG1, PICK1, PIK3AP1, PLA2G7, PLAU, PRICKLE2, PRKDC, PSME2, PTH1R, PTPRQ, RAB11A, RAB3C, RAB5A, RALB, RBM28, REST, RNF20, SCN9A, SNIP1, SPN, SYNPO, SYT2, TWF2, TYR, VEGFA

Column: NIHMS1554664-supplement-Sup_DataSet_5.xlsx-GO_ASD-Unnamed_53
Caption: top of the list by performing an incremental enrichment analysis (Methods, see Supplementary Data 4–**5**)  Supplementary Data 5 Gene ontologies of brain disorder risk genes based on cMAGMA
Genes (83): ABCC4, ABCG1, ADCY2, ADORA2B, AMBRA1, ANK2, BAG4, BRAF, C4BPB, CCIN, CD3D, CDK9, CEMIP, CLASP1, COL10A1, DCTN5, DMC1, DPPA3, DUSP6, E2F1, EIF3H, ELANE, EXOC3, EYA1, FGF18, FGF6, FOLR1, GABRA2, GABRB3, GANC, GIGYF2, GNB1, GOLGA2, GPR107, GRK1, HAND1, HBEGF, HNRNPL, ICAM3, IFNW1, ITGB1, KLC1, LCE3A, LILRB2, LIN7C, LSM5, METTL21A, METTL3, MLH1, MSX2, MTMR2, MYH7, MYO10, NCS1, NECTIN1, PDGFRL, PDLIM1, PGM2L1, PLA2G6, PRDX1, PRKAA2, PRKAG2, PSME2, PUM1, PYGO1, RBPJ, RECQL5, RPL10L, RPL30, RPS5, RYK, SAMTOR, SCAP, SLC25A24, SNCA, SNX7, SOX7, SPOCK3, STUB1, SYNPO2, TEAD2, VLDLR, WNT11

Column: NIHMS1554664-supplement-Sup_DataSet_5.xlsx-GO_ASD-Unnamed_54
Caption: top of the list by performing an incremental enrichment analysis (Methods, see Supplementary Data 4–**5**)  Supplementary Data 5 Gene ontologies of brain disorder risk genes based on cMAGMA
Genes (83): ABCA5, ACADL, ACTL7B, ACTN2, ADD1, AGTPBP1, AMY2B, ANK2, ATP13A4, BBS5, BMF, BPNT2, BRINP1, CACNA1C, CANX, CBLB, CD5, CFL1, CNGA1, CNTNAP1, CORO1C, DAO, DDX5, DEFB128, DSCAM, EIF3M, EZR, FAM161A, FCGR1A, FGF1, FGFR4, FOXO3, FZD6, GNAO1, GPER1, GPR183, GRIA4, GRIK4, HAL, IRS1, ITGA1, KCNB1, KLHL32, LARP4, LCE1B, LIMK1, LRRC4B, MPHOSPH8, MRPL28, MTMR6, NFKBID, NOS3, NPHP3, NRG1, NTF4, PAFAH1B3, PARD6B, PAWR, PNPT1, PRPF18, PSMA7, RAB11FIP2, RARG, RASA1, RHEB, RIPK2, SACK1D, SEMA3C, SEMG2, SGTA, SMAD3, SNRNP70, SOCS2, SPAG6, SPTBN2, SRC, SYT8, TNFRSF14, TRAPPC5, TSG101, TTLL1, TTYH1, UTS2R

Column: NIHMS1554664-supplement-Sup_DataSet_5.xlsx-GO_ASD-Unnamed_55
Caption: top of the list by performing an incremental enrichment analysis (Methods, see Supplementary Data 4–**5**)  Supplementary Data 5 Gene ontologies of brain disorder risk genes based on cMAGMA
Genes (78): ABCA1, ACTR5, ADD3, AKAP6, ALDH1A1, ASAP3, ASPN, ATP6V1F, BEST1, CALM1, CAPZB, CARD11, CCNB1IP1, CD69, CELSR1, CFHR2, CTHRC1, CTNNB1, CTSF, DEFB132, DHCR7, DHX40, DHX58, DLG2, DOC2A, DPYSL2, DYRK1B, EIF4E, EPHB2, FCER1G, FKBP6, GCKR, GLRX3, GRK4, HNRNPD, IFNE, IGF2, KBTBD12, KCNJ16, KIF18A, KIRREL1, KIT, KRT18, LDLRAP1, MAP2K1, MGAM, MTMR9, NDUFS2, NKD2, NOP53, ONECUT1, PECR, PGM2, PGS1, PKHD1, POLR2I, PSD2, PTBP3, RAPGEF2, RBBP8, REM1, RPL10L, SEC24D, SEMG1, SGTA, SLC11A2, SLC1A3, SNRPD1, SPRR2B, SSH2, STAM2, TIPIN, TMOD2, TNKS, TRAPPC6B, WDR5, WNT5A, ZFHX2

Column: NIHMS1554664-supplement-Sup_DataSet_5.xlsx-GO_ASD-Unnamed_56
Caption: top of the list by performing an incremental enrichment analysis (Methods, see Supplementary Data 4–**5**)  Supplementary Data 5 Gene ontologies of brain disorder risk genes based on cMAGMA
Genes (79): ABCA4, AMER2, APOA2, ASTN1, ATP13A2, ATP1B2, ATP6V1B2, BAX, BFSP1, CA7, CACNA2D1, CACTIN, CAMK1, CAT, CCR2, CHRNA3, CLCNKB, CRYL1, CYP27B1, DACT1, DDX5, DHX15, DLG1, DLG5, DUSP3, ELOC, EXOC7, FADD, FAP, FCGR3A, FGF12, FXYD4, GPD1, GRB2, GSK3A, HEG1, HOOK2, HOXA9, IFT57, IL17A, INA, IRS2, KLHL17, L2HGDH, LARP6, LCE1C, LCE3B, LIPC, MALT1, MEF2C, NAE1, NECTIN1, NGDN, NRG2, NUP37, PDCD5, PHF2, PPP2CB, PRKAG3, PROZ, PTPRF, REC8, RGCC, RTN4, RUVBL1, SEC24D, SF1, SIRT4, SLC39A5, SMAD1, TADA3, TESK1, TMOD1, TPX2, TRAF6, TRPV4, TYK2, UGP2, USP14

Column: NIHMS1554664-supplement-Sup_DataSet_5.xlsx-GO_ASD-Unnamed_57
Caption: top of the list by performing an incremental enrichment analysis (Methods, see Supplementary Data 4–**5**)  Supplementary Data 5 Gene ontologies of brain disorder risk genes based on cMAGMA
Genes (76): ABCG1, ACSM1, ACVR2A, ADCYAP1R1, ANK3, ARHGAP28, ATP6V1E1, ATP6V1G3, BBS4, CD83, CDC37, CDCA3, CDH17, CEACAM6, CHRNA10, CHUK, CLASP2, CLCNKA, CNOT3, COQ9, CTDNEP1, DAB2, DCTN2, DDX25, DHX36, DOK1, DUSP10, DVL1, EEF1A1, EEF2, ELANE, ERP29, FBXO31, FGF17, FGF4, FZD5, GABRA2, GHSR, GRIA1, GRM5, HYAL1, IFNA10, IL7R, INPP5E, INSR, IQCB1, IRS1, KCNN2, KLHL27, KPLCE, KRT18, LRP4, LUC7L3, MECR, METTL3, MKLN1, MYADM, MYO3A, PABPC1L, PAX2, PGM5, PRKAR1A, PRPF31, PTPRS, ROR2, RPS16, SMAD2, SMAD7, SP3, TOB1, TSPAN8, USP39, VPS33B, WASF1, WNT6, ZFYVE1

Column: NIHMS1554664-supplement-Sup_DataSet_5.xlsx-GO_ASD-Unnamed_58
Caption: top of the list by performing an incremental enrichment analysis (Methods, see Supplementary Data 4–**5**)  Supplementary Data 5 Gene ontologies of brain disorder risk genes based on cMAGMA
Genes (76): ABCB6, ABCD3, ACP1, ADGRB3, AKT2, ALKBH3, AMER3, AP2M1, BAX, BICD1, CCDC66, CCR6, CDC25B, CDCA3, CDK5RAP3, CLIC4, CRLS1, DDX6, EFEMP1, EFHC1, EFTUD2, EIF5B, F2RL3, FGFR4, FOXM1, GRID2, GSPT1, HIP1R, HMGN2, IFNA2, INHBA, JAK3, KCNMA1, KHSRP, KLHL14, LAT, MLLT3, MYOG, NCBP2, NEDD9, NOS1, NPC1, NRGN, NSFL1C, OBSCN, PLEKHA2, PLPPR2, PLXNA2, POU3F3, PPP1CA, PRKN, PROX1, PSEN1, PSMD7, PTAFR, PTPRJ, RAG2, RASGRP1, RPS21, SEC13, SEC24C, SEC61G, SF3B4, SMAD2, SNUPN, SOAT2, SPAG5, STXBP5, SUFU, SUGP1, TGM2, TNFAIP2, TNKS, UNC13A, USP25, YWHAZ

Column: NIHMS1554664-supplement-Sup_DataSet_5.xlsx-GO_ASD-Unnamed_59
Caption: top of the list by performing an incremental enrichment analysis (Methods, see Supplementary Data 4–**5**)  Supplementary Data 5 Gene ontologies of brain disorder risk genes based on cMAGMA
Genes (76): ADA, ADD1, ALB, APOA1, ARID1A, ARRB2, ATF2, ATP1A4, BBC3, BRAF, BUD31, BZW1, C15orf62, CACNA1D, CAP1, CAPZA3, CELF4, CKB, CLCF1, CLDN17, CLIC3, DDX55, DOCK6, DUSP11, DUSP3, EIF4A1, EPHA7, EXOC4, FBXW7, FGF19, FGFR1, FRG1, FZD2, GALNT3, GRIA1, GRIA4, HSP90AA1, ICAM1, IFNW1, IFT74, ITGB1, ITGB6, KDF1, KLHL9, KRT6A, LDHD, LORICRIN, MET, METTL14, NCKAP1L, NCKIPSD, P2RX7, P2RY1, PAFAH1B3, PCSK9, PPP1R3B, PPP2R1A, PTGFR, PTPN6, RAB8B, RAMAC, RBL2, RNF34, RPL38, S100A1, SORBS2, SOS1, STAT5B, TAL2, TRAPPC4, UGT1A7, USP10, VANGL1, WASF1, XAB2, XRN2

Column: NIHMS1554664-supplement-Sup_DataSet_5.xlsx-GO_ASD-Unnamed_60
Caption: top of the list by performing an incremental enrichment analysis (Methods, see Supplementary Data 4–**5**)  Supplementary Data 5 Gene ontologies of brain disorder risk genes based on cMAGMA
Genes (73): AP1G1, AP2A1, ATP13A3, AURKA, BAG5, CACNA1A, CALR, CAPRIN1, CHD4, CLP1, COBLL1, CTSC, CYLC2, DHX15, DNM2, DYNC1I1, EIF4E3, ELOVL4, EPHA4, EPHB6, EPM2AIP1, ERRFI1, EXOC4, F12, FABP4, FGFR1, FNDC3A, FZD4, GML, GPT, GRIA1, HELT, HTN3, IFNW1, IGSF9B, IL1R1, INHA, ITGB1BP1, KCNB1, LIG4, LRPAP1, LSM5, MYO9B, NMUR1, NPM1, PFKFB3, PIK3C3, PON3, POPDC1, PPFIA1, PPP3R1, PRKAR1A, PRKAR2A, PRR9, PTPRG, PXN, RAB11FIP3, RAMP3, RASGRP1, RCC2, RPL6, RPS19, S100A10, SEC13, SLC39A10, SLC8B1, SOX2, TIA1, TIRAP, TRAT1, UBXN1, USP31, UVRAG
